Source: Rummagene, which extracts columns of genes from supplementary tables. Genes are given as human symbols even where the study used another organism, and not in the table's order.

Genes (5): MYC, PFKFB3, PGK1, PKM, TP53
Column: CAC2-41-109-s001.docx-0-Modified_protein
Caption: Supporting information  Click here for additional data file

Paper: PMC7896749
